Paper: PMC11561815
Source: Rummagene, which extracts columns of genes from supplementary tables. Genes are given as human symbols even where the study used another organism, and not in the table's order.

Column: FSN3-12-6673.nxml-TABLE_1-Gene_name
Genes (11): ANKRD1, C3orf38, HMGCR, MKNK1, NOCT, PLP2, RAPGEF2, SCAP, TOP2A, TOP2B, WWTR1

Column: FSN3-12-6673-s001.docx-0-Gene_name
Genes (69): AARS1, AARS2, ADI1, ADO, ALKBH6, ALKBH7, ANKRD1, ARLN, ASPM, BNIP2, C3orf38, CD320, CDK5RAP1, CHPF2, CLCC1, CLSPN, CST3, CYBA, DEGS1, DHFR, ENGASE, ERAL1, ETHE1, EYA4, FECH, FTH1, GABPB1, GHITM, GLG1, H3C15, HDDC2, HELLS, HLTF, HMGCR, IDI1, JUN, MKNK1, MORF4L1, MORF4L2, MPI, MSMO1, MTERF3, MYG1, NARF, NDUFA11, NID1, NOCT, NUCKS1, OR10G3, PCLAF, PLP2, PTPMT1, RAPGEF2, RTN1, SCAP, SCD, SQSTM1, SRBD1, STARD7, TARS2, TGM5, TMEM160, TOP2A, TOP2B, TTC38, UBL5, VPS37A, WWTR1, YME1L1

Column: FSN3-12-6673-s001.docx-1-Gene_name
Genes (27): ACOT8, ANKRD1, C3orf38, CCDC117, CMC1, CTH, GEMIN6, HMGCR, LRIF1, MKI67, MKNK1, NOCT, PCDHGB2, PCLO, PLEKHD1, PLP2, RAPGEF2, RET, SASH1, SCAP, SERINC3, SGSH, SOD2, TOP2A, TOP2B, WWTR1, YIPF1
